Paper: PMC12321604
Gene lists read by software from the paper's tables and supplementary files (Rummagene). Names were converted to human gene symbols, whatever the organism studied; row order is not kept.

Column: CJP2-11-e70040-s002.xlsx-Table_S3-Unnamed_13
Genes (260): MAML2, CEBPA, TMPRSS7, NEFH, CHEK2, KNTC1, ZNF208, PIK3CA, RPS6KA3, POLE, CTNNB1, KMT2C, TP53BP1, SPOP, RGPD3, CLIP1, EEF1A1, UBR5, CDK5RAP2, MTMR1, NCOA6, AKAP9, FAM135B, SMARCA2, NUMBL, NLRC5, CASZ1, NOTCH1, HNF1A, FGFR2, BRCA2, TTK, ATP11A, ASXL3, ALB, ERBB3, MAGI2, ZFHX4, BAZ2A, TP53, NCOR1, ELF3, RARS2, FOXA2, KLF3, NCOR2, FGFR3, NPFFR2, CIITA, ERBB4, JMJD1C, DYRK1A, CUX1, CREBBP, LRRTM4, SPTAN1, EPAS1, LARP4B, PRDM2, LAMA1, BRAF, EIF5B, FAT3, CTNND1, DLC1, IL6ST, CYLD, ARHGAP5, RELN, PTPRC, PPM1D, SMARCA4, ICE1, ZFHX3, ZNF107, SRGAP3, TMPRSS15, GNAS, ZC3H13, BAP1, BRD8, CCND1, PBRM1, TET2, TENT5D, RAD54B, RNF43, CCDC73, REV3L, RGS7, PPP2R1A, L3MBTL3, MBD6, PRDM1, SPEN, ACVR1B, KEAP1, IDH1, AHNAK, TSC1, EYS, BIRC6, ERRFI1, BCOR, STAT3, LAMA2, SETD1B, AMER1, PIK3R1, NOC2L, PCNT, PLCB1, MAPK1, ARL16, HMGCR, PSKH2, RRAS2, FAM86B2, HRNR, ZNF479, PKHD1L1, PDE3A, LATS2, PHRF1, PHF6, HNRNPM, WNK1, ARID2, EPS8, PFN1, ERBB2, NBEA, ZNF14, CASP8, RXRA, KMT2D, ZNF750, FLT3, ESRP1, RBBP6, TNFAIP3, MIA2, KIT, SEMA4D, SCN9A, FGFRL1, SF3B1, PCDHA3, ATF7IP, ZC3H12A, CDH11, ZNF430, HEPH, RET, NF1, FAT2, ZNF608, NOTCH2, ERICH6B, POLR2A, FAT1, ITGA6, NUP210L, LTBP3, DMWD, SMAD3, CIC, CACNA1B, APC, ZBTB7A, SLIT1, ZIC4, NFE2L2, ADGRV1, MGA, TPTE2, RIMS1, SPATA31E1, KRAS, DOT1L, FBXW7, CTNND2, ATP6V1B1, ABCA12, ERF, RASA1, KDM6A, PREX2, PRSS50, CHD2, KANK3, PTEN, WBP1, YLPM1, HERC2, ROCK2, ANKRD30A, MTOR, TCF12, IGHMBP2, DHX30, BRD7, ATM, STK11, MSH3, ARID1B, KMT2A, SON, PEG3, KIF26B, TSC2, ARFGEF2, MAP3K1, TCHH, SOX17, USP9X, BIRC3, ARID1A, ARID5B, CHD4, MDN1, RPL22, KLHL6, MYB, PTPN14, CFAP58, HRAS, NUP153, CCNQ, ARHGAP35, AKT1, USH2A, ATRX, BDP1, FAT4, POU2F2, ERC1, CENPE, THSD7B, FRAS1, FRMD4A, ANAPC1, KCNT2, IKZF3, FAM8A1, CR1, TBX3, TBC1D5, CARD11, BTG1, SETD2, IRF4, BCL11B, EP300, ZNF292, NSD1, SHROOM3, RBM10, ZNF804B, KDM5C

Column: CJP2-11-e70040-s002.xlsx-Table_S3-Unnamed_18
Genes (257): MDN1, IDH1, CDK5RAP2, FLT3, CEBPA, ROCK2, ATP6V1B1, TSC2, ZC3H13, PHF6, ARHGAP35, WNK1, TBC1D5, PKHD1L1, ARID5B, SLIT1, TBX3, HEPH, EPS8, CTNND2, NCOR2, NUMBL, IL6ST, SPEN, TCF12, MBD6, RBBP6, RBM10, PHRF1, PPP2R1A, ZC3H12A, NCOR1, ICE1, BAZ2A, FRMD4A, BIRC6, SPOP, FRAS1, IGHMBP2, CTNND1, MAGI2, ARID1B, SF3B1, PTPRC, ASXL3, TSC1, YLPM1, ESRP1, MSH3, KRAS, SHROOM3, BRD8, FGFR3, KIT, CUX1, CR1, MTMR1, RPS6KA3, GNAS, BAP1, ARID2, NOC2L, ZBTB7A, ATM, ERICH6B, RET, KMT2D, CDH11, FBXW7, LTBP3, ARHGAP5, IKZF3, HRNR, ERRFI1, PRDM2, SOX17, ATRX, SETD2, WBP1, TENT5D, PLCB1, CACNA1B, FAT2, REV3L, ERBB2, FOXA2, SMAD3, EEF1A1, RGS7, MYB, LARP4B, NBEA, ZNF479, SCN9A, POLE, BCOR, RPL22, KNTC1, ERF, PPM1D, PRDM1, BIRC3, NEFH, BTG1, POLR2A, HRAS, MAML2, MAP3K1, BCL11B, ANAPC1, FAT3, PBRM1, DHX30, SEMA4D, ATF7IP, NCOA6, FGFR2, CHEK2, SPATA31E1, ACVR1B, STAT3, TMPRSS15, SMARCA4, NF1, ZNF107, LRRTM4, ELF3, TP53BP1, CCND1, JMJD1C, NSD1, ZFHX4, ERBB4, RAD54B, NUP210L, KCNT2, STK11, TNFAIP3, ARFGEF2, RRAS2, CFAP58, ATP11A, KANK3, CLIP1, PSKH2, NUP153, ZNF430, HNRNPM, RARS2, RELN, ZNF750, EPAS1, PFN1, LAMA1, DMWD, CCDC73, TET2, PCDHA3, ARID1A, IRF4, ZNF208, FGFRL1, ABCA12, NOTCH2, TMPRSS7, PREX2, L3MBTL3, THSD7B, KIF26B, SETD1B, KLHL6, RASA1, AMER1, EIF5B, PDE3A, HERC2, USP9X, MAPK1, PEG3, LAMA2, ZNF804B, ITGA6, CARD11, FAT1, AHNAK, BRD7, BRAF, DYRK1A, ZFHX3, KMT2C, UBR5, ADGRV1, ERBB3, ALB, POU2F2, SPTAN1, NLRC5, ZNF292, TTK, NPFFR2, SRGAP3, ERC1, TPTE2, CIC, CASP8, APC, RGPD3, PTEN, PIK3R1, MTOR, LATS2, FAT4, BRCA2, ZIC4, RNF43, KEAP1, PIK3CA, FAM135B, RIMS1, TCHH, SMARCA2, NFE2L2, HNF1A, ANKRD30A, DLC1, ZNF14, AKT1, KDM5C, USH2A, AKAP9, EYS, ZNF608, SON, NOTCH1, CREBBP, FAM86B2, CYLD, CASZ1, HMGCR, CIITA, CTNNB1, CHD4, DOT1L, MGA, KMT2A, KLF3, BDP1, FAM8A1, PCNT, EP300, TP53, PTPN14, KDM6A, CHD2, ARL16, CENPE, RXRA
